Paper: PMC7862382
Gene lists read by software from the paper's tables and supplementary files (Rummagene). Names were converted to human gene symbols, whatever the organism studied; row order is not kept.

Column: 41598_2021_Article_82878.nxml--Gene
Caption: by using RT-qPCR. The primers for the 11 genes were designed using Primer-BLAST49 (Table **5**)  The primers of genes in RT-qPCR analysisLTBSAAC3CD48TYROBPFCER1GIFITM1C4BPAIDO1GPR183p47phoxGAPDH
Genes (11): TYROBP, NCF1, LTB, IDO1, GPR183, C4BPA, FCER1G, CD48, GAPDH, C3, IFITM1
